Source: Rummagene, which extracts columns of genes from supplementary tables. Genes are given as human symbols even where the study used another organism, and not in the table's order.

Genes (51): LARP4, RIF1, CDH1, NSRP1, DYNLRB1, ATP6V0E2, GTF2H3, RSL1D1, IGF2, CXXC5, PI4KA, KTN1, HPCAL1, FBXW4, SNRPD2, APC, ALDH7A1, ZNF518A, SPOP, GFM2, LRRC20, ZC3H8, LENG8, RBFOX2, CCNB1IP1, ELFN2, MRPL15, PSAP, ETFA, CCT3, PLD3, SCYL2, FGFR2, VPS13A, TMEM68, MAP3K9, ANAPC5, STXBP1, DHX8, NDFIP2, SLC39A1, PI4KB, STEAP2, GOLT1B, GRB2, TOMM40L, ALKBH8, EMG1, SET, SCAND1, FANCC
Column: CTM2-15-e70501-s001.pdf-0-Gene_ID

Genes (52): CXXC5, SCAND1, GFM2, GOLT1B, HPCAL1, RSL1D1, PI4KA, LENG8, ELFN2, STEAP2, SNRPD2, ZNF518A, FANCC, MRPL15, RIF1, LRRC20, NDFIP2, LARP4, NSRP1, TMEM68, SPOP, RBFOX2, CDH1, STXBP1, ANAPC5, PI4KB, ALKBH8, SLC39A1, ALDH7A1, EMG1, APC, GRB2, CCT3, ZC3H8, DHX8, FGFR2, IGF2, DYNLRB1, SET, KTN1, VPS13A, SCYL2, ATP6V0E2, CCNB1IP1, NBL1, FBXW4, MAP3K9, TOMM40L, PSAP, ETFA, GTF2H3, PLD3
Column: CTM2-15-e70501-s001.pdf-0-Gene_Name

Genes (56): BAZ2A, PITPNC1, SMAD1, KDM5B, WDTC1, GNAS, ATP2A3, CARHSP1, GYG1, ETV1, DMTN, TTC7A, TMEM237, PLCB3, ENOX2, HNRNPU, MAGED1, PKIG, PPCS, PPP1R12A, OAT, FTO, MKKS, ZNF608, LPAR1, SCO2, TFPI, RAI14, PLS1, RTN4, MYO1C, PFKFB3, TMC5, NDRG1, MTUS1, RAB13, MYO5A, PNPO, PHF19, WIPI1, ATL2, ATRX, ZMYM3, TPM1, ZC3H6, PRPF38B, RELA, CYBC1, NCOA6, ATP5MC2, NT5C3A, STAG2, AP2M1, SNX14, FARSA, TMEM126B
Column: CTM2-15-e70501-s001.pdf-1-ENSG00000145555; CTM2-15-e70501-s001.pdf-1-MYO10

Genes (8): KLF7, MID1, PRCP, TAF6, ARPC1A, STMN1, PLEC, USP22
Column: CTM2-15-e70501-s001.pdf-2-ENSG00000119139; CTM2-15-e70501-s001.pdf-2-TJP2

Paper: PMC12508615
